Gene lists read by software from the paper's tables and supplementary files (Rummagene). Names were converted to human gene symbols, whatever the organism studied; row order is not kept.

Genes (81): APEX1 APLF APTX BIVM-ERCC5 BRCA1 BRCA2 CCNH CCNO CDK7 CUL4A DDB2 EME1 EME2 ERCC2 ERCC3 ERCC6 ERCC8 EXO1 HMGB1 LIG1 LIG3 MLH1 MLH3 MPG MSH3 MUTYH NEIL1 NEIL2 NEIL3 NTHL1 OGG1 PARP1 PARP2 PARP3 PARP4 PCNA PNKP POLB POLD1 POLD2 POLD3 POLD4 POLE POLE2 POLE3 POLE4 POLM POLR2D POLR2E POLR2G POLR2H POLR2K POLR2L PPP4C PPP4R1 PPP4R4 PRKDC RAD23A RAD50 RAD51B RAD51C RAD51D RAD52 RAD54B RDM1 RECQL RECQL4 RECQL5 RFC2 RMI2 RPA1 SLX4 TDP1 TOP3A TOP3B UNG WRN XPA XPC XRCC3 XRCC4
Column: Table9.XLS-Sheet1-Involved_gene
Caption: Click here for additional data file

Genes (241): ABCC12 ABCC8 ACTR3 ADRM1 AHCY ALDH8A1 ALK ANKRD10 ANKRD11 ANKRD33B ANKRD34B APC AR ARAP1 ARAP3 ARHGEF10L ARHGEF7 ARID1A ARID1B ARID2 ASXL1 ASXL2 ATP2A1 ATP2A3 ATP7A ATP9A ATR ATRX ATXN1 AXL BFSP1 BIRC3 BRAF BRCA2 C7orf33 CAMSAP2 CAPN15 CARNMT1 CASP9 CBL CDH1 CDKN2A CDKN2C CENPA CEP290 CFAP157 CFAP43 CHD4 CHEK1 CLN3 COG5 COL5A1 COL8A2 CREBBP CRISP2 CSNK2B CYLD DAPK1 DAXX DICER1 DIPK1B DLG5 DNMT1 DOT1L EEF1A2 EEF2K EGFR ELFN2 EP300 EPHA7 EPHB1 ERBB4 ERMP1 FAT1 FBXL20 FBXW7 FGF8 FGFR1 FLT4 FOXD4L3 FOXP1 FSIP2 GALNT8 GNPAT GOLGB1 H3-3A H3C2 HNF1A HNMT IBA57 IGF2 IGSF9B IPO4 JAK1 KCNAB2 KCNH1 KDM6A KDR KIAA0586 KIT KMT2A KMT2C KMT2D KRAS KRT84 KTN1 LATS1 LIMS2 LRP1B LRRCC1 MAP3K1 MAP3K13 MAP4K2 MAPK8IP1 MAX MCCC2 MCL1 MED12 MEN1 MGA MGLL MKI67 MRE11 MSH2 MSH6 MTOR MYOD1 NACAD NF1 NF2 NFKB2 NFKBIA NKX2-3 NOTCH1 NOTCH2 NPEPL1 NSUN3 NUCB2 OBSCN OR6C75 OTOP3 PBRM1 PDGFRA PDGFRB PDZD4 PEG10 PFKL PGAM1 PGAM4 PGC PGK1 PHOX2B PIK3C2G PIK3CA PIK3CB PIK3R2 PKLR PLCG2 PLEKHA6 PLEKHN1 PLK2 POLE POLR1A POLR1C POM121L2 PPP1R21 PPP1R3B PPP2R1A PSMB7 PTCH1 PTEN PTPRT PTTG2 PTX3 RABL6 RAC1 RAD50 RAF1 RASA1 RB1 RECQL4 RET RETSAT RIMBP2 RNF43 ROS1 SACK1H SDHA SDHB SEMA6D SETD2 SF3B1 SH2B3 SLC19A1 SLC2A6 SLC8B1 SMO SOCS1 SPEF1 SPEN SPG11 SRSF12 SSC4D STK3 SYTL3 TBC1D1 TBX3 TCF7 TENT5C TERT TET2 TGFBR2 TIAM2 TLN1 TLR7 TMC2 TP53 TP63 TRAF7 TRPM6 TSC1 TSC2 TSKU TTN TUBA3E UGP2 UGT3A2 UNC80 VCX VEPH1 VWDE WNT2B WNT7A YES1 ZC3HC1 ZFHX3 ZNF470 ZNF534 ZNF714 ZNF780A ZNF79
Column: Table7.XLS-Genes_with_mutation_Mon_Apr_13-Gene_name
Caption: Click here for additional data file

Genes (22): ARF1 ARID1B BRCA1 CAGE1 DNMT1 EPHB1 FOXA1 IGF1R IRS1 IRS2 MAP3K1 MAX MLH1 MSH6 MTOR POLE PTGS1 PTPRF PTPRS SETD2 TSC1 TSC2
Column: Table4.XLSX-S_table_4_primers-Unnamed_0
Caption: Click here for additional data file

Genes (5): ARF1 BRCA1 IRS1 MLH1 MSH6
Column: Table4.XLSX-Sheet1-基因名; fcell-09-764275.nxml--Genes
Caption: Click here for additional data file

Genes (138): ABCB1 ABCC1 ABCG2 ACTN2 AIP AKAP9 ALK ANK2 ANKRD17 APC ASPRV1 ASXL1 ATM AURKA AXIN2 BAG3 BAP1 BARD1 BCOR BLM BRCA1 BRCA2 BRIP1 CALR3 CARD11 CASQ2 CBL CDH1 CDKN1A CDKN1B CHEK2 CHRNA5 COL3A1 CREBBP DICER1 DNM2 DSC2 DSP EGFR ELAC2 EP300 EPCAM ERBB2 ERBB4 ERCC2 EYA4 EZH2 FANCA FANCE FBN1 FGFR2 FLCN GALNT12 GATA2 GPC3 GSTP1 HNF1A HOXB13 IL7R JPH2 JUP KCNE1 KCNH2 KCNQ1 KIT KMT2D LAMA4 LDB3 LMNA MC1R MEN1 MET MLH1 MPL MSH2 MSH6 MSMB MTRR MUTYH MYBPC3 MYH6 MYH7 MYLK MYOZ2 MYPN NAT2 NBN NEB NF1 NOTCH2 NQO1 PALB2 PAX6 PDGFRA PKP2 PMS2 POLD1 POLE POT1 PRKAR1A PTCH1 PTPRJ RAD50 RAD51C RECQL4 RET RNASEL RYR2 SCN1B SCN5A SDCCAG8 SDHA SDHB SGCD SHMT1 SLC19A1 SMARCA4 SMARCB1 STK11 SUFU TACSTD2 TERT TGFBR2 TMEM127 TMEM43 TNF TP53 TP63 TSC1 TSC2 TSHR TTN TUSC3 VCL WAS WRN WT1 XPC
Column: Table6.XLS-49_sample_result-Gene_s
Caption: Click here for additional data file

Genes (34): ARF1 ARID1B AXIN2 BRCA1 BRCA2 CAGE1 CDK12 CHRNA5 COP1 DNMT1 EGFL7 EPHB1 FAT1 FOXA1 HNF1A IGF1R INSR IRS1 IRS2 MAP3K1 MAX MLH1 MSH6 MTOR NOTCH2 PAX5 POLE PTGS1 PTPRF PTPRS SETD2 SOX17 TSC1 TSC2
Column: fcell-09-764275.nxml--Gene
Caption: showed that six of 23 SNVs were further observed in the independent GIST cohort (**Table 4**)  Validation of SNVs using SNaPshot SNP assay in an independent GIST cohort (n = 97)ARF1BRCA1IRS1MLH1MSH6

Genes (10): AXIN2 EGFL7 FOXA1 HNF1A IGF1R MAP3K1 MSH6 MTOR PTPRS TSC1
Column: Table3.XLSX-S_table_3-Supplementary_Table_3_PCR_primer_sequences
Caption: Click here for additional data file

Genes (147): APEX1 APLF APTX BIVM-ERCC5 BLM BRCA1 BRCA2 CCNH CCNO CDK7 CUL3 CUL4A CUL5 DCLRE1C DDB1 DDB2 DMC1 DNTT ELOA ELOA2 ELOB ELOC EME1 EME2 ERCC1 ERCC2 ERCC3 ERCC4 ERCC6 ERCC8 EXO1 FEN1 GEN1 GTF2H1 GTF2H3 GTF2H4 GTF2H5 HFM1 HMGB1 LIG1 LIG3 LIG4 MBD4 MLH1 MLH3 MMS19 MNAT1 MPG MRE11 MSH2 MSH3 MSH4 MSH5 MSH6 MUS81 MUTYH NBN NEIL1 NEIL2 NEIL3 NHEJ1 NTHL1 OGG1 PARP1 PARP2 PARP3 PARP4 PCNA PMS1 PMS2 PNKP POLB POLD1 POLD2 POLD3 POLD4 POLE POLE2 POLE3 POLE4 POLL POLM POLR2A POLR2B POLR2C POLR2D POLR2E POLR2F POLR2G POLR2H POLR2I POLR2J POLR2J2 POLR2K POLR2L PPP4C PPP4R1 PPP4R2 PPP4R3A PPP4R3B PPP4R4 PRKDC RAD23A RAD23B RAD50 RAD51 RAD51B RAD51C RAD51D RAD52 RAD54B RAD54L RAD54L2 RBX1 RDM1 RECQL RECQL4 RECQL5 RFC1 RFC2 RFC3 RFC4 RFC5 RMI1 RMI2 RPA1 RPA2 RPA3 SEM1 SLX1A SLX4 SMUG1 SPO11 TDG TDP1 TOP3A TOP3B UNG WRN XPA XPC XRCC1 XRCC2 XRCC3 XRCC4 XRCC5 XRCC6
Column: Table8.XLSX-Sheet1-Unnamed_1
Caption: Click here for additional data file

Paper: PMC8595335
